Paper: PMC8917624 (part 1 of 2)
Source: Rummagene, which extracts columns of genes from supplementary tables. Genes are given as human symbols even where the study used another organism, and not in the table's order.

Column: 13287_2022_2792_MOESM5_ESM.xlsx-AD_speciific-Supplementary_Table_4_Significantly_differentially_expressed_host_genes_of_circRNAs_in_induced_AMSCs_from_RiboMinus_RNase_R_data
Caption: AMSCs are important source for stem cell therapies in addition to BMSCs [4**5**]  Additional file 5. Table S4: Significantly differentially expressed circRNA genes in induced AMSCs from RiboMinus/RNase R data
Genes (1265): AASS ABAT ABCA10 ABCA3 ABCA6 ABCA8 ABCA9 ABCC2 ABCC9 ABCD2 ABHD6 ABITRAM ABL2 ABLIM3 ABTB2 ABTB3 ACACB ACBD6 ACER2 ACER3 ACLY ACO1 ACOT7 ACOX1 ACSF2 ACSL1 ACSL3 ACTA2 ACVR1C ACVR2A ADAM19 ADAMTS14 ADAMTS16 ADAMTS7 ADAMTS9 ADCY6 ADCY7 ADD3 ADGRB2 ADGRD1 ADGRL1 ADGRL4 ADPRHL1 AEBP1 AFG2B AGFG2 AGL AGPAT5 AHCTF1 AIFM2 AK3 AK9 AKAP7 AKR1E2 ALDH2 ALDH3A2 ALDH4A1 ALDH5A1 ALDH6A1 ALDH8A1 ALDH9A1 ALG5 AMPD3 ANGPT1 ANK2 ANKAR ANKDD1B ANKLE2 ANKRD11 ANKRD42 ANKS1B ANLN ANP32E AOX1 AP1AR AP3B2 AP4M1 APBA2 APBB1IP APCDD1 APLF APLP2 APMAP APOB ARHGAP10 ARHGAP11A ARHGAP22 ARHGAP26 ARHGAP6 ARHGEF19 ARHGEF28 ARHGEF4 ARHGEF7 ARID3A ARK2N ARMC2 ARMC9 ASB1 ASH1L ASPHD1 ASPM ASS1 ATAD5 ATF7IP2 ATG101 ATIC ATOSA ATP11A ATP2A2 ATP2B1 ATP2B4 ATP8A2 ATP8B4 ATP9A ATXN7L1 AURKB AVEN AVIL AXL BCAS3 BCAT1 BCKDHB BCL11B BCL2 BCLAF3 BICC1 BLM BMAL2 BMERB1 BMPER BNC1 BOC BRCA2 BRD4 BRD7 BRD9 BRSK1 BTG3 BTN2A2 BUB1 BUB1B BUD23 C12orf75 C14orf39 C18orf21 C18orf54 C1QTNF1 C1orf198 C5 C6orf62 CA12 CA5B CACHD1 CACNB2 CADM3 CADPS CADPS2 CALCRL CAMK1 CAMK2D CAPG CAPN15 CARD6 CARF CARMIL1 CAT CATSPERE CATSPERT CBX5 CCBE1 CCDC102B CCDC126 CCDC134 CCDC146 CCDC150 CCDC158 CCDC40 CCDC68 CCDC69 CCDC80 CCNA2 CCNB1 CCND1 CCNF CCNT1 CCT6B CCT8 CCZ1B CD163 CD44 CD82 CDC14B CDC20 CDC25A CDC25C CDC42EP1 CDC42SE1 CDC6 CDCA2 CDCA8 CDCP1 CDH13 CDH4 CDHR3 CDK1 CDKL4 CDKN3 CDON CDR2L CELSR1 CEMIP CENPH CENPO CEP126 CEP164 CEP170 CEP55 CEP70 CEP72 CFAP299 CFAP53 CFH CHD9 CHIC1 CHIC2 CHN1 CHP1 CHST15 CHSY1 CIDEC CIP2A CISD2 CIT CKAP2L CKS2 CLIP2 CLSPN CLSTN3 CMAS CMTM4 CMTM8 CNIH3 CNOT3 CNOT7 COBLL1 COL12A1 COL13A1 COL21A1 COL24A1 COL27A1 COL4A4 COL5A2 COL5A3 COL7A1 COL8A1 COL8A2 COLEC12 COLGALT2 CORIN CPM CPNE2 CPQ CPT1C CRACR2A CREB5 CRLF1 CRY2 CS CSTPP1 CTPS1 CTSB CTSL CUBN CUL4B CXCL6 CXCL8 CYBRD1 CYLD CYP24A1 CYP2U1 CYTH1 DAPK1 DAPK2 DAPK3 DBF4B DBT DCBLD1 DCBLD2 DCLK1 DCLK2 DCN DDHD2 DDR1 DDX59 DEF6 DENND3 DENND4B DENND4C DENND5B DEPDC1 DEPTOR DHCR24 DHRS7 DHTKD1 DIAPH1 DIXDC1 DKC1 DLAT DLGAP5 DMC1 DMD DNAI3 DNAI4 DNAJC6 DNER DNM1 DNMBP DNMT1 DOCK11 DOCK9 DOK5 DPF3 DPH6 DPP4 DPP9 DPYSL2 DRAM1 DTL DTWD1 DUSP4 DUSP5 DYNLT1 E2F1 EAF2 EBF1 ECHDC3 ECM2 EDEM1 EEPD1 EFCAB6 EFEMP1 EFL1 EGFR EHBP1 EHD2 EHD3 EIF4G3 ELAVL1 ELK3 ELL ELOVL5 EML2 EMP2 ENAH ENOSF1 ENPEP ENTPD7 EPB41 EPDR1 EPHA2 EPHA4 EPHX1 EPS15 EPS8 EPSTI1 ERCC2 ERI1 ERN1 ERRFI1 ESCO2 ESPL1 ESYT1 ETFDH ETHE1 ETS1 ETV5 EVA1A EVA1C EXO1 EXO5 EXOC6 EXOC6B EXOSC5 EXT1 EYA1 EYA2 EZH2 FAIM FAM114A2 FAM13A FAM20C FAM50A FAM53A FANCA FANCD2 FANK1 FAP FAR2 FARP2 FAT4 FAXDC2 FBLIM1 FBN2 FBXL6 FCHO2 FDFT1 FGD4 FGF5 FHOD3 FKBP5 FLRT2 FLVCR2 FMN1 FMNL3 FMO2 FMO3 FNDC1 FOSL1 FOXM1 FRMD6 FSTL1 GAB1 GAB2 GABBR1 GADD45GIP1 GALNS GALNT2 GARS1 GATAD2A GBE1 GCLC GCNT1 GEN1 GFPT2 GGT5 GHR GINS1 GLCCI1 GLIPR2 GLIS1 GLRX2 GLS GLT8D1 GLTP GMPPA GNPNAT1 GOT2 GPAM GPC4 GPD1L GPLD1 GPR137B GPR176 GRAMD1A GRIA1 GRIK2 GRK3 GRK4 GSAP GSE1 GSN GSR GSTO1 GSTO2 GTSE1 GUSB GYG2 GYS1 HACD2 HADH HADHA HADHB HAGH HAS2 HCK HDAC1 HDAC9 HDGFL3 HEATR5A HECTD1 HECW2 HEG1 HELLS HELQ HERPUD1 HFM1 HIF1A HIF3A HIPK3 HIVEP2 HLA-DMA HMCES HMGA2 HMGB2 HNMT HNRNPD HOMER3 HPCAL1 HPS5 HROB HS3ST3B1 HSD17B14 HSD17B4 HSDL2 HSP90B1 HSPA1L HSPA4L HSPA5 HSPG2 HTR7 ICA1L IDH1 IFI6 IFT57 IGDCC4 IGF1R IGFBP5 IL16 IL17RC IL1R2 IL21R IL27RA IL4R IL6R IL7R IMPG2 INCENP INHBA INPP4B INTU IQCJ-SCHIP1 IQGAP3 IRAK2 ITGA1 ITGA10 ITGA3 ITGA5 ITGA7 ITGA8 ITSN1 JAK2 KANSL1L KATNAL2 KAZN KCNG1 KCNG2 KCNJ6 KCNK3 KCNT2 KCTD15 KCTD20 KDSR KHDRBS3 KIAA0825 KIAA1217 KIAA1549L KIF11 KIF21A KIF23 KIF26B KIF2C KIF4A KIF7 KITLG KLF17 KLF7 KLHDC1 KLHL24 KLHL5 KNL1 KPNA5 KRABD5 KREMEN1 LACTB LACTB2 LAMA2 LAMA3 LAMA4 LAMC1 LBP LEMD2 LEPR LFNG LGALS12 LHFPL2 LIFR LIG1 LIMCH1 LIMK1 LIMK2 LIPA LIPE LMBRD1 LMNB1 LMNB2 LMTK2 LNPEP LPAR1 LPCAT2 LPIN1 LPL LPXN LRBA LRP5 LRP8 LRRC20 LRRC49 LRRC59 LRRC8A LRRC8B LRRCC1 LRRFIP1 LTBP2 LYAR LYPLAL1 LYRM7 LYSMD3 MAGI1 MAGI2 MAN2B1 MAOA MAP1S MAP2K5 MAP2K6 MAP3K7CL MAP4K3 MAPK10 MAPK13 MAPRE3 MARCHF2 MARCHF3 MARS1 MAST4 MBNL2 MCCC1 MCCC2 MCL1 MCM10 MCM5 MCTP1 MDGA1 MEGF10 MEGF8 MEIS1 METRNL METTL25 METTL4 METTL9 MFGE8 MFSD2A MICAL2 MICALL1 MID1 MIER2 MLPH MLXIP MLYCD MMADHC MMP24OS MOCS1 MOK MOV10L1 MOXD1 MPND MROH1 MTA1 MTARC2 MTF2 MTHFD2 MUSK MVB12B MYBBP1A MYBL2 MYCBP2 MYH3 MYH9 MYLK MYO1B MYO1D MYOM1 MYPN NAALADL2 NADK2 NAMPT NASP NAV2 NAV3 NBEAL1 NBPF11 NBPF12 NBPF3 NCAPG NCEH1 NCOA1 NCR3LG1 NDC80 NDE1 NDRG1 NEBL NECTIN1 NEDD4 NEDD9 NEGR1 NEO1 NETO1 NETO2 NFASC NFATC1 NFATC2 NFATC3 NFIA NFIB NFIX NFKB1 NFKBIZ NIBAN1 NIBAN2 NID1 NID2 NLRC5 NMI NNT NOTCH3 NPC1 NPM1 NR1H3 NR2F1 NRAS NRG1 NRIP3 NRP2 NRXN2 NTM NTN1 NTNG1 NUAK1 NUDT5 NUF2 NUP93 NUS1 ODF2 OFD1 OLFML2A ORC1 OSBPL11 OSBPL1A OSBPL3 OSBPL6 OSBPL8 OSMR OVCH1 P4HA2 PABIR2 PABPC1L PALLD PAMR1 PANK3 PARD3 PARD3B PARP12 PATJ PBK PBLD PBX1 PBX4 PBXIP1 PCBP3 PCDH18 PCNP PCNX4 PCSK6 PCYOX1 PDCD1LG2 PDE1A PDE1C PDE3A PDE3B PDE7B PDE8A PDGFC PDGFD PDIA4 PDK1 PDLIM5 PDPN PDZD2 PDZRN3 PEAK1 PECR PER2 PEX1 PFDN2 PFKFB3 PFKFB4 PFKP PGD PGM1 PGM2 PGS1 PHACTR1 PHC2 PHKG1 PHLDB1 PHLDB2 PHLPP1 PICALM PIF1 PIK3C2A PIK3C2B PIK3CD PIK3R1 PIR PITPNC1 PKIA PKM PLA2G4A PLA2R1 PLAAT3 PLAT PLAUR PLCB4 PLEKHA7 PLEKHB2 PLEKHH2 PLEKHM3 PLEKHO1 PLPP1 PLPP5 PLSCR4 PLTP PLXDC2 PLXNA4 PLXNC1 PLXND1 PMFBP1 PNMA2 PNPLA6 POC1A POLD1 POLI POLQ POPDC3 PPARG PPARGC1A PPAT PPFIBP1 PPIF PPL PPP1R12B PPP1R18 PPP1R21 PPP2R1B PPP2R5A PPP2R5E PPRC1 PPWD1 PRDM5 PREX1 PRKAG2 PRKD1 PROS1 PROSER2 PROSER3 PRR5L PRRX1 PRUNE2 PSD2 PSMD11 PSMD2 PSTPIP2 PTGFR PTGIS PTK2B PTPN23 PTPN4 PTPRA PTPRE PTPRM PTPRQ PTPRS PUDP PXDN PYGL PYGM QTGAL QTRT2 RAB14 RAB27A RAB40A RABGAP1 RABGGTB RAC1 RACGAP1 RAD51 RADIL RAI14 RALA RALB RALGAPA1 RALGAPA2 RANBP17 RBBP6 RBMS3 RCC1 RECK RECQL4 RELB RETREG1 RETSAT REV3L RFLNA RFTN1 RFTN2 RFX1 RFX8 RGS10 RGS17 RHBDF2 RHOBTB1 RHOBTB3 RHOD RHOQ RIN2 RIN3 RIPK2 RMI2 RND3 RNF121 RNF126 RNF150 RNF32 ROCK2 RPAP2 RPGR RPIA RPS3 RRM1 RRP12 RTCA RUBCNL RUNX2 RXRA SACK1D SAMHD1 SAP30BP SASH1 SBNO2 SCARA3 SCARF1 SCG5 SCN4A SCUBE3 SDC2 SDHAF4 SEC11C SEC14L1 SEC61G SELENBP1 SELENOS SEMA5A SENP6 SERINC2 SERPINB1 SERPINF1 SESN3 SESTD1 SETBP1 SEZ6L2 SFMBT2 SGIP1 SGO2 SH2B3 SH3BP5L SH3D19 SH3GLB1 SH3PXD2A SHC3 SHCBP1 SHMT1 SIK2 SIM1 SINHCAF SIPA1L2 SIRT5 SKA1 SLC11A2 SLC16A6 SLC19A3 SLC1A3 SLC20A1 SLC22A15 SLC22A23 SLC22A3 SLC22A4 SLC25A16 SLC25A20 SLC25A37 SLC26A2 SLC26A8 SLC27A1 SLC29A4 SLC2A12 SLC35B3 SLC35E4 SLC35F2 SLC38A9 SLC39A14 SLC39A8 SLC3A2 SLC41A2 SLC43A2 SLC44A1 SLC68A1 SLC6A9 SLC7A1 SLC7A6 SLC7A7 SLC9A7 SLC9A9 SLC9B1 SLFN11 SLIT2 SLIT3 SMAD3 SMAD6 SMAD9 SMAGP SMC4 SMIM14 SMTN SMURF2 SMYD3 SNRK SNRPA SNRPA1 SNTB2 SNX24 SORBS1 SORBS2 SORT1 SOS1 SOX13 SOX5 SP110 SP140 SPAG16 SPARC SPATA22 SPATA33 SPATA6 SPATA7 SPATC1L SPEF2 SPIRE1 SPON1 SPRED1 SPTBN1 SQSTM1 SRD5A3 SREK1 SRPX SSBP2 SSH2 SSX2IP ST3GAL5 STAMBPL1 STAT3 STAT4 STAT5A STC2 STEAP1B STEAP2 STK24 STK38 STK39 STOM STOX1 STRBP STRIP2 STS STX3 STXBP4 SUDS3 SULF1 SULF2 SUMF1 SUSD6 SVEP1 SYF2 SYNC SYNE2 SYNE3 SYT7 SYTL2 TACC3 TAGLN2 TANC2 TARS1 TASP1 TBC1D16 TBC1D31 TBC1D8 TBCK TBL1X TCAIM TCEA3 TCEANC TCERG1 TCF3 TCHP TCOF1 TEAD4 TES TET1 TET3 TFB1M TFDP2 TFPI TGFB2 TGFBR3 THAP12 THRA THRB TIMELESS TIMM8B TIPE3 TK2 TLE1 TLE2 TLN2 TMCC3 TMEM106A TMEM131L TMEM132B TMEM132C TMEM135 TMEM170B TMEM200A TMEM245 TMEM38A TMEM44 TMEM45A TMLHE TMPO TMTC2 TNFRSF10A TNFRSF10D TNFRSF19 TNFRSF21 TNRC6C TNS1 TNS2 TOP2A TOX2 TPK1 TPM4 TPX2 TRA2A TRAIP TRHDE TRIM25 TRIM35 TRIM45 TRIM46 TRIM59 TRIM62 TRIM69 TSC22D1 TSGA10 TSHZ1 TSPAN14 TSPAN15 TSPAN5 TTC39C TTC7A TTK TTLL1 TTLL4 TUFT1 TUT4 TXNDC16 TYMS TYW1B UBASH3B UBE2C UBE2E2 UBL3 UBR3 UBXN8 UCK2 UGCG UHRF1 UNC50 UNC5B UNC79 UNG URI1 USB1 USP33 USP53 USP8 UTP25 UTRN UVSSA VAC14 VANGL1 VASP VDR VEPH1 VEZF1 VIT VPS29 VPS37C WARS1 WASF3 WDFY2 WDR4 WDR47 WDR62 WDR74 WDR76 WDR93 WLS WNT5A WNT5B WNT7B WTAP WWC1 WWOX XAF1 XBP1 YPEL1 YPEL2 ZBTB1 ZBTB16 ZBTB20 ZBTB38 ZC3H12C ZDHHC3 ZFAND4 ZFHX4 ZFPM2 ZNF106 ZNF124 ZNF135 ZNF14 ZNF208 ZNF292 ZNF385B ZNF418 ZNF423 ZNF491 ZNF496 ZNF514 ZNF525 ZNF528 ZNF554 ZNF572 ZNF573 ZNF589 ZNF689 ZNF701 ZNF91 ZNG1E ZSWIM4

Column: 13287_2022_2792_MOESM5_ESM.xlsx-OS_specific-Supplementary_Table_4_Significantly_differentially_expressed_circRNA_genes_in_induced_AMSCs_from_RiboMinusRNase_R_data
Genes (990): AASS ABAT ABCA3 ABCA8 ABCA9 ABCB9 ABCC9 ABCD2 ABI3BP ABITRAM ABL2 ABLIM2 ABLIM3 ABRAXAS1 ABTB2 ACACB ACAT2 ACBD3 ACER2 ACER3 ACLY ACOT7 ACOX1 ACSF2 ACTA2 ACTN1 ACVR1B ACVR1C ACVR2A ADAMTS7 ADAMTS9 ADAMTSL1 ADD3 ADGRB2 ADGRL1 ADGRL2 ADPRHL1 AEBP1 AFG2B AGFG2 AGL AGPAT5 AGTPBP1 AIG1 AK9 AKIRIN1 ALCAM ALDH2 ALDH3A2 ALDH4A1 ALDH6A1 ALG5 ALPL AMPD3 ANGPT1 ANK2 ANK3 ANKAR ANKRD11 ANP32E ANPEP AOX1 AP1AR AP3B2 APBA2 APLF APLP2 APOB ARHGAP10 ARHGAP26 ARHGAP29 ARHGAP31 ARHGAP42 ARHGAP6 ARHGEF19 ARHGEF28 ARHGEF4 ARID3A ARK2N ARMC2 ARMC9 ASB1 ASPHD1 ASS1 ATAD2B ATG101 ATIC ATOSA ATP10A ATP11A ATP13A3 ATP2A2 ATP2B4 ATP8B1 ATP9A ATXN7 ATXN7L1 AVIL B4GALT1 BACE2 BAIAP2 BCKDHB BCL11B BCLAF3 BEND3 BICC1 BMERB1 BMP6 BMPER BMPR1B BOC BPHL BRD4 BRD7 BRSK1 BTG3 C12orf75 C1orf198 C21orf91 C5AR1 CA12 CA13 CACHD1 CADPS CADPS2 CALCRL CAMK1 CARMIL1 CAT CATSPERB CATSPERE CATSPERT CBX5 CCBE1 CCDC102B CCDC126 CCDC134 CCDC146 CCDC163 CCDC69 CCDC80 CCNI CCNT1 CCZ1B CD163 CD164 CD44 CD47 CD82 CDC14B CDC42EP1 CDCP1 CDH13 CDHR3 CDK11B CDKL1 CDON CDR2L CELSR1 CEMIP CENPI CEP70 CHCHD3 CHD9 CHIC1 CHIC2 CHN1 CHP1 CHST15 CIDEC CLSTN3 CMAS CMTM4 CMTM8 CNNM2 CNOT3 COBLL1 COL12A1 COL21A1 COL27A1 COL4A3 COL4A4 COL5A2 COL5A3 COL7A1 COL8A1 COLEC12 COLGALT2 CORIN CPD CPQ CRB1 CREB5 CRIM1 CRISPLD2 CRLF1 CRY2 CRYBG1 CSTPP1 CTNNAL1 CTPS2 CTSB CTSL CUBN CUL4B CUX1 CXCL6 CXCL8 CYBRD1 CYLD CYP24A1 CYP27A1 DAPK1 DAPK3 DBT DCBLD1 DCN DDHD2 DDR1 DDX59 DENND1B DENND3 DENND4C DEPDC1 DEPTOR DGKB DGKI DGLUCY DHCR24 DHRS7 DHTKD1 DIXDC1 DKC1 DLAT DLC1 DMD DNAI3 DNER DNMBP DOCK10 DOCK11 DOCK4 DOCK7 DPCD DPP4 DPYSL2 DRAM1 DRC9 DUSP1 DUSP5 DYNLT1 EBF1 EBF3 ECM2 EDEM1 EDIL3 EEPD1 EFEMP1 EFL1 EGFR EGR1 EHBP1 ELAVL1 ELK3 ELK4 ELL EMB EML2 EMP2 ENAH ENOSF1 ENPEP ENPP1 ENTPD7 EPAS1 EPHA4 EPHB2 EPHX1 EPS15 EPSTI1 ERCC2 ERCC6 ERI1 ERLEC1 ERN1 ERRFI1 ESR1 ESYT1 ETFDH ETS1 EXO5 EXOC6B EXOSC5 EYA2 FADS2 FAM13A FAM20C FAM50A FANCB FARP2 FAT1 FAT3 FAXDC2 FBLIM1 FBLN1 FBN1 FBN2 FBRS FBXL6 FER FERMT2 FGD4 FGF12 FLVCR2 FMNL3 FMO2 FMO3 FNBP1 FNBP1L FNDC1 FOSL1 FOXM1 FRMD8 FRY FSTL1 GAB3 GADD45GIP1 GALNT2 GAS6 GATAD2A GBE1 GCLC GFPT2 GGT5 GHR GLCE GLIPR2 GLIS1 GLRX2 GLS GNB5 GORAB GPAM GPC4 GPD1L GRAMD1A GRAMD1B GRB14 GRIK2 GRK3 GSAP GSDME GSE1 GSN GSR GSTO1 GYG2 GYS1 HADH HAGH HAS2 HCK HDGFL2 HEATR5A HEBP1 HECA HECTD1 HECTD2 HECW1 HEG1 HERPUD1 HFM1 HHIP HIF1A HIF3A HIP1 HIVEP2 HK1 HMCN1 HMGA2 HMGB2 HPCAL1 HPS5 HS3ST3B1 HSD17B14 HSD17B4 HSDL2 HSPA4L HSPA5 HSPBAP1 HSPG2 HTR7 IDH1 IDH2 IFI6 IFNGR1 IFT57 IGDCC4 IGFBP5 IKZF5 IL16 IL17RC IL1R1 IL1R2 IL27RA IL4R IL7R IMPG2 INHBA IRAK2 ITGA1 ITGA11 ITGA3 ITGA7 ITGA8 ITGBL1 JADE1 JCAD JMY KANK1 KATNAL2 KAZN KCNG2 KCNK2 KCNK3 KCNMA1 KCNT2 KDSR KHDRBS3 KIAA1217 KIAA1328 KIF21A KIF26B KIF7 KITLG KLF17 KLF3 KLF7 KLHDC1 KLHL5 KPNA5 KREMEN1 LACTB LAMA2 LAMA4 LAMC1 LBP LCOR LEMD2 LETM2 LFNG LGALS12 LHFPL2 LIFR LIMCH1 LIMK2 LIMS2 LIPA LIPE LMO7 LNPEP LONRF1 LPCAT2 LPIN1 LPL LRP5 LRRC20 LRRC8A LSP1 LTAP1 LTBP4 LYPLAL1 LYSMD3 MACROH2A2 MAGI1 MAN2B1 MAOA MAP1S MAP2K4 MAP3K5 MAPK13 MAPKAPK2 MAST4 MBOAT2 MCL1 MCTP1 MCUB MDGA1 MECOM MEGF10 MEIS1 MET METRNL METTL9 MFSD2A MGLL MICALL1 MID1 MKRN1 MKX MLLT3 MLPH MME MNT MORC4 MOV10L1 MOXD1 MPDZ MROH1 MSANTD1 MSR1 MTMR9 MVB12B MVD MVK MYBBP1A MYCBP2 MYH9 MYO10 MYO1A MYO1B MYO1D MYOCD MYPN N4BP2 NAA50 NAALADL2 NADK2 NAF1 NALCN NAMPT NASP NAV1 NAV2 NBEAL1 NBPF11 NBPF12 NCAM2 NDRG1 NEBL NECTIN2 NEDD4 NEDD9 NEGR1 NEK7 NEMP2 NETO1 NFASC NFATC1 NFATC3 NFIA NFIB NFIX NFKB1 NFKBIZ NID1 NID2 NIPSNAP3A NLGN1 NLRC5 NMI NMRK1 NOD1 NOLC1 NOTCH3 NPC1 NR1H3 NR2F1 NRXN2 NTN1 NTN4 NTNG1 NUAK1 NUDT5 NUS1 OFD1 OLFML2A OSBPL10 OSBPL11 OSBPL1A OSBPL8 OSMR OSTM1 OTOGL PABPC1 PAG1 PAK2 PALLD PANK3 PAPSS1 PARD3 PARD3B PARP12 PARP16 PATJ PAWR PBLD PBXIP1 PCBP3 PCDH18 PCSK5 PCYOX1 PDCD1LG2 PDE1A PDE1C PDE3A PDE3B PDE4A PDE4B PDE4DIP PDE7B PDGFD PDK1 PDPN PEAK1 PECR PELI2 PEX1 PFDN2 PFKFB4 PGS1 PHACTR1 PHACTR2 PHC2 PHLDB1 PHLDB2 PIGF PIK3C2A PIK3C2B PIK3R1 PIR PITPNC1 PIWIL4 PKIG PLA2G4A PLA2R1 PLAAT3 PLCB1 PLCB4 PLCE1 PLCL2 PLD1 PLEKHA3 PLEKHA7 PLEKHH2 PLEKHO1 PLPP1 PLPP4 PLTP PLXDC2 PLXNA2 PLXNC1 PLXND1 POLH POMK POPDC3 POSTN PPARG PPARGC1A PPIF PPL PPP1R12B PPP1R18 PPP1R21 PPP2R1B PPP2R5E PPP6R1 PRDM6 PREX1 PRKAR1B PRKD1 PROSER2 PRPS2 PRR5L PRRX1 PRSS23 PRTFDC1 PRUNE2 PSMA3 PSTPIP2 PTGIS PTK2B PTPN23 PTPN4 PTPRE PTPRJ PTPRQ PTPRS PTPRU PUDP PXDN PYGL PYGM RAB12 RAB14 RAB21 RAB27A RAB31 RAB40A RAC1 RAI1 RALB RALGAPA1 RARA RASGRF2 RBBP6 RBMS3 RECK RELB REST RETSAT REV3L RFLNA RFTN1 RFTN2 RFX7 RGS10 RHBDF2 RHOBTB1 RHOBTB3 RHOD RHOQ RIMS1 RIN2 RIPK1 RIPK2 RMI2 RND3 RNF150 RNF212 RNF24 RNF32 RNFT2 ROR1 ROR2 RPAP2 RPIA RPS19 RPS3 RRM1 RTCA RUBCNL RUNX2 SAMD3 SAMHD1 SAMSN1 SANBR SASH1 SBNO2 SCLT1 SCN9A SCP2 SCRN1 SCUBE3 SDC2 SDC4 SDCCAG8 SDHAF4 SEC11C SEC61G SEL1L3 SELENBP1 SELENOM SEMA3C SEMA5A SEPTIN11 SERINC2 SERPINB1 SERPINE2 SERPINF1 SESN3 SETBP1 SETD7 SEZ6L2 SFMBT2 SGCD SH3D19 SH3PXD2B SH3RF3 SHC3 SHMT1 SIK2 SIM1 SIPA1L2 SIRT5 SKA1 SKP2 SLC11A2 SLC13A3 SLC16A6 SLC1A3 SLC22A15 SLC22A3 SLC22A4 SLC25A16 SLC25A20 SLC25A37 SLC27A1 SLC29A4 SLC2A12 SLC39A14 SLC39A8 SLC3A2 SLC41A2 SLC49A4 SLC4A4 SLC6A9 SLC7A1 SLC7A6 SLC7A7 SLIT2 SLIT3 SMAD3 SMAD6 SMAD9 SMIM14 SMOC1 SNRK SNRPA SNTB2 SNX24 SNX8 SORBS1 SORT1 SOS1 SOX5 SOX6 SP110 SP140 SPAG1 SPAG16 SPARC SPATA7 SPEF2 SPIRE1 SPOCK1 SPON1 SPTBN1 SQSTM1 SSH1 SSH2 ST3GAL5 ST6GAL2 ST6GALNAC5 STAMBPL1 STARD7 STAT4 STAT5A STAU2 STC2 STEAP1B STEAP2 STK17A STK24 STK33 STK38 STK38L STK39 STON2 STOX1 STRBP STRIP2 STS STX3 STXBP4 SULF1 SUN1 SUSD6 SYNC SYNE2 SYNE3 SYPL1 SYTL2 TAF4B TAGLN2 TANC2 TBC1D2B TBC1D31 TBC1D8 TBCK TBL1X TC2N TCFL5 TEAD4 TET1 TET3 TFAM TGFB2 TGFBR3 THSD1 TIAM2 TLE2 TLN2 TMEM131L TMEM132B TMEM132C TMEM170B TMEM245 TMEM33 TMEM45A TNFRSF19 TNFRSF21 TNIP1 TNIP3 TNS1 TNS2 TOMM20 TOX TOX2 TPCN1 TPM4 TRABD2A TRAF3IP2 TRERF1 TRHDE TRIM25 TRIM35 TRIM45 TRIM8 TSHZ1 TSNARE1 TSPAN14 TTC39C TTC7A TTLL4 TULP4 TWSG1 TXNDC16 TYMS UBE2E2 UBL3 UBR3 UCK2 UGCG UGP2 UHRF1 UNC50 UNC5C UNG URI1 USB1 USP31 USP33 USP53 USP8 UTRN UVSSA VANGL1 VAT1L VDR VEZF1 VGLL3 VIT WAC WASF2 WDR4 WDR47 WLS WNT5A WTAP WWC1 WWTR1 XPR1 YPEL2 ZBTB1 ZBTB38 ZC3H12C ZCCHC14 ZFAND3 ZFHX4 ZFYVE28 ZNF106 ZNF124 ZNF135 ZNF208 ZNF350 ZNF404 ZNF418 ZNF423 ZNF438 ZNF470 ZNF484 ZNF491 ZNF528 ZNF573 ZNF680 ZNF701 ZNF737 ZNF880 ZSWIM4

Column: 13287_2022_2792_MOESM5_ESM.xlsx-AMSC_specific-Supplementary_Table_4_Significantly_differentially_expressed_host_genes_of_circRNAs_in_induced_AMSCs_from_RiboMinus_RNase_R_data
Genes (327): ABCA1 ABCC1 ABCC3 ABI3BP ABLIM2 ABTB3 ACACB ACSL1 ACSS1 ACSS3 ACVRL1 ADAM9 ADAMTS2 ADAMTS5 ADAMTS6 AHCYL1 AIFM2 AKAP12 ALCAM ALPL ANTXR1 ANTXR2 APBB1IP APCDD1 ARHGAP42 ARHGEF7 ARID5B ARMH1 ASS1 ATP13A2 AURKA BCL7A BEST1 BMPR1B C1QTNF1 C1RL C1S C3 CACNA1C CACNB1 CAPRIN2 CASTOR2 CCDC69 CD163 CD163L1 CDADC1 CDH2 CDK17 CENPI CEP170 CEP350 CERS6 CFAP299 CFAP69 CFLAR CHCHD6 CHD7 COL24A1 COL4A3 COL4A4 COQ8A CPD CPM CREG1 CRISPLD2 CRTC1 CSRP1 CYP24A1 CYP26B1 CYP27A1 DCN DDI2 DEPP1 DGLUCY DHCR7 DHFR DIAPH3 DMGDH DNAJC6 DOCK10 DPYD DUSP1 DUSP10 DUSP4 EFNB2 EHD1 EIF4EBP2 EMB EMILIN2 ENGASE EPAS1 EPB41L1 EPDR1 EPHA2 ERCC6 EZR FAM110B FAM20C FBLN1 FBLN5 FBXO32 FNDC3B FOXO1 FOXO3 FRMD5 FRMD6 FSCN1 GAB2 GALNT10 GALNT15 GARS1 GAS6 GCLC GDPD5 GFRA1 GLUL GNPNAT1 GPAM GPC6 GYG2 H2AC6 H4C12 HECW1 HIP1 HMGCR HMGCS1 HNMT HOOK2 HTATSF1 IDH2 IFNGR1 IFT74 IFT81 IGFBP5 IL15RA IL18R1 IL1R1 IL1R2 IL6R IL7R INSR INTU IRAK3 IRF2 IRS1 ITGA1 ITGA10 ITGA7 ITPKC ITPR1 JARID2 KCNK2 KIAA1549L KIRREL3 KNSTRN LAMA3 LAMA4 LAMB1 LBP LGALS12 LHFPL6 LPAR3 LPL LRRK2 LTBP1 LTBP2 MACROH2A2 MAML1 MAOA MAP2K6 MAP3K14 MAP3K5 MAP3K8 MAPRE3 MCUB MELK MELTF MET MFGE8 MGST2 MKX MMD MME MOK MROH9 MTSS1 MYLK NAMPT NEK7 NF2 NFIC NID1 NIPAL2 NPAS3 NPR3 NR4A3 NRCAM NRG1 NXN OBSL1 OSBPL10 P4HA3 PAG1 PAMR1 PAPPA PAPPA2 PCSK5 PDE4DIP PDGFC PDGFD PDZRN3 PFKFB3 PIK3R1 PLCL1 PLD1 PLIN2 PLTP PLXNA4 PM20D2 PNMA2 PNRC1 POP1 POSTN PPME1 PRDM11 PRSS12 PRSS23 PTGFR PTGR1 PTPRG PTPRU RAB29 RAP2B RAPGEF5 RBMX RBPMS RDH11 REPS2 RETREG1 RIPOR3 RNF212 RNLS ROR2 SACS SAMHD1 SAMSN1 SAT1 SCARA3 SDK1 SEC13 SEL1L3 SEMA4G SERPINE2 SERPING1 SEZ6L2 SFRP4 SGIP1 SH2D4A SH3RF1 SH3RF3 SLC13A3 SLC19A3 SLC22A3 SLC35F2 SLC39A8 SLC6A6 SLC9A9 SLC9B1 SMURF2 SNED1 SOBP SORBS2 SPTBN5 SPTLC2 SQLE SRPX ST6GAL2 STAT2 STAT3 STEAP2 STK33 STOM STXBP6 SULF1 SVEP1 SYNJ2 SYT11 TALDO1 TASP1 TENM2 TEX9 TG THAP9 THEMIS2 THRB TIAM1 TLE1 TLE2 TMCC2 TMCO4 TMEM132B TMEM200A TMEM38B TMTC1 TNC TNFRSF1A TOB2 TOP6BL TPCN1 TRANK1 TSC22D3 TSHZ2 TSPAN15 UACA UBASH3B UBE2H VGLL3 VWCE WASF1 WASF3 YPEL1 YWHAG ZDHHC9 ZEB2 ZHX3 ZNF608 ZNF609

Column: 13287_2022_2792_MOESM4_ESM.xlsx-AD_specifiic-Supplementary_Table_3_Significantly_differentially_expressed_host_genes_of_circRNAs_in_induced_BMSCs_from_RiboMinus_RNase_R_data
Caption: |log2 FoldChange|> 1 and were further grouped into three distinct expression patterns (Additional file **4**)  Additional file 4. Table S3: Significantly differentially expressed circRNA genes in induced BMSCs from RiboMinus/RNase R data
Genes (913): ABAT ABCA10 ABCA13 ABCA8 ABCC9 ABCD2 ABLIM3 ABTB2 ACACB ACAT2 ACER2 ACER3 ACSF2 ACSL3 ACTR1B ACVR1C ACVR2A ADAM19 ADAMTS12 ADAMTS13 ADAMTS14 ADAMTS6 ADAMTS7 ADAMTS9 ADARB1 ADD3 ADGRL2 AEBP1 AIG1 AKAP12 ALCAM ALDH2 ALDH3A2 ALDH4A1 ALDH5A1 ALPL AMPD3 ANGPT1 ANKDD1B ANKLE2 ANKRD24 ANLN ANO8 AOX1 AP4M1 APBA2 APCDD1 ARHGAP11A ARHGAP22 ARHGAP26 ARHGEF28 ARID3A ARMC2 ARMC9 ARRDC4 ASB1 ASPHD1 ASPM ASS1 ATAD2 ATG101 ATIC ATP2B4 ATP8A2 ATP9A AURKA AURKB BABAM2 BCAT1 BDH1 BIN1 BMAL2 BMP6 BMPER BNC1 BNIP3L BOC BRCA2 BRINP1 BRIP1 BTN2A2 BUB1 BUB1B BUD23 C12orf75 C1orf198 C5 C5AR1 CA12 CACHD1 CACNB2 CADM4 CADPS CADPS2 CALCRL CALU CAMK1 CAMK2D CAPG CAT CATSPERT CCBE1 CCDC102B CCDC126 CCDC137 CCDC62 CCDC68 CCHCR1 CCNB1 CCND1 CCNQ CCZ1B CD200 CD44 CD82 CDC14B CDC20 CDC25C CDC6 CDCA2 CDCP1 CDH13 CDH4 CDKL1 CDKL4 CDKN3 CELSR1 CEMIP CENPC CENPE CENPH CENPO CENPU CEP126 CEP164 CEP55 CEP72 CFAP70 CGAS CHAF1B CHIC2 CHN1 CHST15 CHSY1 CIDEC CIP2A CIT CKS2 CLCN4 CLIP2 CLSTN3 CMTM4 CNIH3 CNTNAP1 CNTNAP2 COBLL1 COL12A1 COL13A1 COL21A1 COL24A1 COL4A3 COL4A4 COL5A3 COL7A1 COL8A1 COL8A2 COLEC12 COLGALT2 COQ8A CORIN CPNE4 CPT1C CRB1 CREB5 CRLF1 CRTC1 CSGALNACT1 CSMD2 CTSB CTSL CTSZ CTTN CUBN CXCL6 CYB561A3 CYBRD1 CYLD CYP24A1 CYP2U1 DAPK1 DAPK3 DCAF4 DCBLD1 DCN DDR1 DENND3 DEPDC1 DERA DHCR7 DHRS7 DIAPH1 DLAT DLGAP5 DMC1 DMD DNAH10 DNAI3 DNAJC6 DNER DNM1 DNMT1 DOCK11 DOK5 DPAGT1 DPP4 DPP9 DPYSL2 DRAM1 DTL DTNBP1 DTWD1 DUSP5 DYNC1I1 DYNC2LI1 EBF1 EBF3 ECM2 ECT2 ECT2L EDEM1 EDIL3 EEPD1 EFEMP1 EFL1 EHD2 EHD3 EIF4H ELL EML2 EMP2 ENAH ENO1 ENPEP ENTPD4 ENTPD7 EPHB2 EPHX1 EPSTI1 ERCC2 ERICH6 ESCO2 ESPL1 ETV1 ETV5 EVA1A EVA1C EYA1 EYA2 EZH2 FAAH FADS1 FADS2 FAIM FAM117A FAM20C FANCD2 FAP FARP1 FARP2 FAT3 FAT4 FAXDC2 FBL FBXL7 FBXO42 FDFT1 FER FGF5 FGFR2 FHL2 FKBP5 FLRT2 FMN1 FMO2 FMO3 FN1 FNBP1L FNDC1 FOSL1 FOXM1 FOXO3 FRMD6 FSTL1 FUBP3 GAB1 GALNT1 GALNT10 GALNT5 GAREM1 GAS2 GAS6 GBE1 GCLC GFPT2 GGT5 GHR GJC1 GLOD4 GMPPA GNAI2 GNB5 GNE GNPNAT1 GNPTG GOLGA2 GPAM GPC4 GPD1L GPKOW GPLD1 GPSM2 GRAMD1A GRAMD1B GSAP GSN GSR GSTO1 GTF2IRD2 GTSE1 GUSB GYG2 HADH HECW2 HEG1 HELLS HERPUD1 HIF1A HIF3A HIPK2 HMCN1 HMGA2 HMGB2 HMGCR HMGCS1 HMMR HNRNPAB HPS5 HSD17B14 HSDL2 HSP90B1 HSPA5 HSPG2 HTR7 HTRA1 ICA1L IFT43 IGDCC4 IGFBP5 IL13RA1 IL1R2 IL20RB IL21R IL27RA IL4R IL6R IL7R IMPG2 INHBA INPP5F INPP5K INSIG1 IPO5 IPO7 IQCH IQCJ-SCHIP1 IQGAP3 IRAK3 ISM1 ITGA1 ITGA11 ITGA3 ITGA5 ITGA7 ITGA8 ITGB5 ITGBL1 ITPK1 JCAD JPH2 KAT2B KATNAL2 KCNG1 KCNG2 KCNJ6 KCNK3 KIAA1217 KIAA1549L KIF11 KIF14 KIF17 KIF23 KIF24 KIF2C KIF4A KIF7 KIRREL3 KITLG KLF17 KLHL5 KLRD1 KNL1 KNOP1 KRABD5 LACTB LACTB2 LAMA1 LAMC1 LANCL2 LAPTM4A LEPR LFNG LGALS12 LIFR LIMCH1 LIMK1 LIMK2 LIPE LMBRD1 LMNB1 LMNB2 LPL LPXN LRP8 LRRC20 LRRC42 LRRC59 LRRC8B LTBP1 LYSMD3 MACIR MACROH2A1 MAGI1 MAGI2 MAML2 MAP3K4 MAP4K3 MAPK13 MAPKAPK3 MAST3 MAST4 MCL1 MCTP1 MDGA1 MEGF10 MEGF8 MEIS1 MELTF MESD METRNL MFGE8 MFSD2A MGLL MICAL2 MICALL1 MID1 MLKL MLPH MLXIP MOCOS MOK MPP3 MPP7 MSH4 MTARC2 MTSS2 MVK MYBL2 MYCBPAP MYH9 MYO10 MYO6 NAA20 NAA50 NAALADL2 NADK2 NALCN NAMPT NANS NAV2 NAV3 NBPF20 NCAM2 NCEH1 NCR3LG1 NCS1 NDRG1 NDUFS6 NEBL NEDD9 NEGR1 NEIL3 NEMP2 NETO1 NEXN NFASC NFIA NFIB NFIX NFKBIZ NFYB NHERF1 NHSL1 NIBAN2 NID1 NLRC5 NLRP3 NOTCH3 NPC1 NPR3 NQO1 NR1H3 NRCAM NRIP3 NSMF NT5C2 NTM NTN1 NTNG1 NTRK2 NUP93 NUS1 NXN OBSL1 ODF2 OLFML2A OTOGL P4HA2 PABPC1L PAG1 PAMR1 PARD3B PASK PBX1 PBX4 PCBP3 PCDH18 PCYOX1 PDCD1LG2 PDCL3 PDE1A PDE1C PDE3A PDE3B PDE5A PDE7B PDE8A PDGFC PDGFD PDIA3 PDIA4 PDIA5 PDIA6 PDLIM5 PDPN PDZD2 PEAK1 PELI1 PEX7 PGBD1 PHKG1 PHYH PID1 PIK3C2B PIK3CD PIK3R1 PINLYP PKM PLA2G4A PLAAT3 PLAT PLAUR PLCB1 PLCD4 PLCL1 PLD5 PLEKHA7 PLEKHH2 PLEKHM3 PLEKHO1 PLPP1 PLSCR4 PLTP PLXNA2 PLXNA4 PLXNC1 PLXND1 PMFBP1 PNO1 PNPLA3 POLD1 POLQ POLR3F POP1 POPDC3 POSTN PPARD PPARG PPARGC1A PPFIA2 PPFIBP1 PPFIBP2 PPIB PPP1CB PPP1R18 PPP1R9B PPP2R5A PPRC1 PPT1 PRDM5 PRDX5 PREX1 PRICKLE1 PRKD1 PRKG1 PROSER2 PROSER3 PRPS1 PRRX1 PRTFDC1 PRUNE2 PSMD2 PSPH PSTPIP2 PTCH1 PTGFR PTK2B PTK7 PTN PTPN2 PTPRE PTPRM PTPRO PTPRQ PTPRU PTTG1IP PXDN PYGM RAB11FIP5 RAB27A RALA RALGAPA2 RANBP3L RASGRF2 RAVER2 RBM19 RBMS3 RBPJ RBPMS RCC2 RDH11 RECK RELB RETREG1 RETSAT REV3L RFLNA RFTN2 RFX8 RGL3 RGS10 RHBDF2 RHBDL2 RHOBTB3 RIMS1 RIMS3 RND3 RNF150 RPS3 RRBP1 RRM1 RUBCNL SAMHD1 SAMSN1 SASH1 SBNO2 SCD5 SCN8A SCRN1 SCUBE3 SDK1 SEC11C SEC23B SELENBP1 SELENOS SEMA3A SEMA3F SEMA6C SERINC2 SESN1 SESN3 SETBP1 SGIP1 SH2B3 SH2D4A SH3D19 SHC3 SHKBP1 SHPRH SIDT2 SIK2 SIMC1 SINHCAF SLC11A2 SLC16A6 SLC20A1 SLC22A15 SLC22A23 SLC22A3 SLC22A4 SLC23A2 SLC25A16 SLC25A20 SLC25A23 SLC29A4 SLC2A12 SLC2A5 SLC2A9 SLC35E4 SLC35F2 SLC38A2 SLC39A14 SLC39A8 SLC3A2 SLC68A1 SLC8A1 SLC9A7 SLC9B1 SLC9C1 SLFN11 SLFN5 SLIT3 SMAD3 SMAD6 SMAGP SMAP2 SMC4 SMIM8 SMOC1 SMTN SMYD3 SNRPA1 SNTB2 SNW1 SNX24 SNX8 SORBS1 SORBS2 SORCS2 SORT1 SOS1 SOX13 SP140 SPACA9 SPAG16 SPDL1 SPEF2 SPEG SPON1 SPRED1 SPSB1 SPTBN5 SPTLC2 SQLE SRF SSBP2 SSH2 ST3GAL5 ST6GAL1 ST6GAL2 STARD3NL STAT4 STAT5A STEAP1B STEAP2 STIL STK10 STK17A STOM STRIP2 STS STX3 STXBP4 STXBP6 SULF1 SUMF1 SUMO3 SVEP1 SWAP70 SYNE2 SYNJ2 SYT7 SYTL2 TACC3 TAGLN2 TCEA3 TCEANC TCF7L2 TCOF1 TEAD2 TEAD4 TENM4 TENT5A TERB1 TET1 TEX9 TG TGFBR3 THAP8 THBS1 THEMIS2 THRA TIAM2 TIPE3 TLE1 TLE2 TLN2 TMEM106A TMEM200A TMEM214 TMEM44 TMPO TNC TNFRSF10A TNFRSF10D TNFRSF19 TNFRSF21 TNIK TNS2 TOB2 TOP2A TOX2 TP53INP1 TPM1 TPM4 TPST2 TRABD2A TRAF3 TRIM2 TRIM22 TRIM46 TRIM59 TRIM62 TRIM8 TSC22D1 TSHZ1 TSPAN14 TSPAN5 TTC39C TTK TTLL4 TUFT1 TXNDC16 TXNRD1 TYRO3 UBASH3B UBE2C UCK2 UGCG UHRF1 UNC5B UNC5C USP33 USP53 UST UXS1 VAC14 VASP VAT1L VCAN VEPH1 VGLL3 VIT WASF3 WBP2NL WDR62 WDR74 WDR76 WNT5A WNT5B WNT7B WTAP WWC1 XAF1 XBP1 YARS1 YPEL1 ZBTB16 ZDHHC2 ZFHX4 ZNF106 ZNF135 ZNF385B ZNF423 ZNF442 ZNF496 ZNF525 ZNF528 ZNF572 ZNF737 ZNF782 ZNF846 ZNF880 ZSWIM4
